Paper: PMC2837046
Source: Rummagene, which extracts columns of genes from supplementary tables. Genes are given as human symbols even where the study used another organism, and not in the table's order.

Column: 1471-2148-10-56-S3.XLS-Sheet1-Unnamed_0
Caption: of HECT proteins have largely restricted to members of the NEDD4 family. Out of 1**3**  Additional file 3Substrates of the HECT ubiquitin ligases. List of known substrates of HECT ubiquitin ligases and references that describe these substrates. Microsoft Excel (.xls) file  Click here for file
Genes (11): HECTD3, HECW1, HECW2, HERC5, HUWE1, NEDD4, NEDD4L, TRIP12, UBR5, WWP1, WWP2

Column: 1471-2148-10-56-S3.XLS-Sheet1-Supplementary_file_3_Substrates_of_HECT_ubiquitin_ligases_described_up_to_September_2009
Genes (5): HECTD3, HUWE1, NEDD4, TRIP12, UBR5
